Paper: PMC12685885 (part 3 of 13)
Source: Rummagene, which extracts columns of genes from supplementary tables. Genes are given as human symbols even where the study used another organism, and not in the table's order.

Column: Table1.xlsx-Table_S9-Buechler_PanFibroblast_lung_NPNT_alveolar
Genes (428): A2M, ABCA6, ABCA8, ABI3BP, ADAM9, ADAMTS1, ADAMTS8, ADARB1, ADH1B, AHR, AIG1, AKAP12, AKAP9, ALDH1A1, ALDH2, ALDH6A1, ANGPT1, ANGPTL1, ANO6, ANTXR1, ANXA6, AOC3, APCDD1, APLP2, ARHGDIB, ARL6IP5, ARRDC3, ATRAID, BCL6, BMP5, C16orf89, C1QTNF7, C1RL, C1S, C7, CALCOCO2, CALM1, CALM2, CAMK2N1, CANX, CAT, CAV1, CAV2, CBR1, CBX6, CCBE1, CCDC102B, CCDC47, CD302, CD4, CD46, CD59, CD81, CD82, CDC42, CDH11, CDO1, CDS2, CEBPD, CELF2, CERS2, CES1, CFD, CFH, CHP1, CHPT1, CHRDL1, CITED2, CKB, CNBP, CNN2, COL15A1, COL6A6, COL8A1, COMT, CPED1, CPNE3, CRIM1, CRIP2, CSRP1, CYB5R1, CYB5R3, CYP20A1, CYP27A1, CYP7B1, DAAM1, DAZAP2, DCN, DCXR, DDIT3, DDX17, DDX6, DHRS3, DKK3, DNAJC3, DOCK4, DPT, DPYD, DPYSL2, DST, DUSP6, DYNC2LI1, ECH1, ECHDC2, ECM2, EDNRA, EEF1G, EGFL6, EIF4EBP2, ELN, EMP2, ENG, ENPP2, EPAS1, EPM2AIP1, ETV1, EZR, F10, FAM13A, FAT4, FBLN1, FBLN5, FCGRT, FEZ1, FGFR4, FHL1, FILIP1, FMO2, FMO3, FMOD, FN1, FNIP1, FOXF2, FOXO3, FRMD4B, FRZB, FXYD1, FXYD6, G0S2, GABARAP, GADD45A, GADD45G, GAS7, GDF10, GLG1, GLUL, GNAI1, GNPTG, GOLIM4, GPC3, GPM6B, GPX3, GSTK1, GSTM3, GSTM5, GYG1, GYPC, H6PD, HGF, HMCN1, HMGN2, HMGN3, HNRNPH1, HOXA3, HSD11B1, HSD17B12, HSPB6, ID2, IFNGR1, IGSF10, IL16, IL6ST, INMT, INSR, IRF2BP2, IRS2, ITGA1, ITGA8, ITGBL1, ITIH5, ITM2B, ITPR1, KANK2, KAT6B, KAZN, KCNS3, KCTD12, KITLG, KLHL24, LAMA2, LAMA4, LAMB1, LAPTM4A, LBH, LGMN, LIFR, LIMCH1, LIMS1, LITAF, LMBRD1, LMCD1, LMO4, LPAR1, LRP1, LRPAP1, LSAMP, LTBP1, LTBP2, LTBP4, LUM, LURAP1L, MACF1, MAF, MAL, MAMDC2, MAN1A2, MAOB, MARCKS, MAST4, MATR3, MDFI, MDM4, MEIS1, MEOX2, MFAP4, MGLL, MGP, MLXIP, MMP2, MMP23B, MOXD1, MSRB2, MXRA7, MYH10, MYLK, MYO10, NAPA, NDN, NDNF, NDRG2, NEDD9, NEXN, NFIA, NFIB, NFIX, NGRN, NKD2, NOTCH2, NPC2, NPNT, NR2F1, NR2F2, NR3C1, NRP1, NUCKS1, OLFML1, OLFML3, OSBPL9, PALLD, PAPSS2, PCDHGC3, PDE4D, PDE5A, PDK4, PDS5B, PEAK1, PEBP1, PEMT, PER1, PER2, PHACTR2, PIEZO2, PIK3R1, PKN2, PLAC9, PLEKHA5, PLEKHH2, PLS3, PLSCR4, PLTP, PLXDC2, PMP22, POLR2A, POR, PPM1K, PPP1CB, PPP1R14A, PRDM6, PRELP, PRG4, PRKG1, PRNP, PSAP, PTGDS, PTGER4, PTGIR, PTPRD, PTPRS, QSOX1, RAB8B, RAP2B, RASGEF1B, RASL12, RASSF2, RBMS3, RECK, RERG, RGCC, RGL1, RGN, RHBDD2, RHOJ, RIN2, RNASE4, RNF13, ROBO1, ROBO2, ROCK2, RORA, RUNX1T1, S1PR2, SAMHD1, SCARB2, SCGB3A1, SCN7A, SCPEP1, SDHD, SECISBP2L, SERINC1, SERINC3, SERINC5, SERPINA3, SERPINB9, SERPING1, SESN3, SETBP1, SFTPC, SGCA, SGCD, SH3D19, SLC1A5, SLC29A1, SLC35A1, SLC38A2, SLC38A5, SLC39A1, SLC40A1, SLC44A2, SLIT2, SLIT3, SMARCA2, SMARCC2, SMARCD2, SMIM14, SMPDL3A, SOD3, SPARCL1, SPINT2, SPON1, SPRY1, SPTBN1, SRGAP1, SRGN, ST3GAL4, STAT2, STEAP2, STON2, SULT1A1, SUN2, SVEP1, SYNE1, TACC1, TAGLN2, TANC1, TBC1D2B, TBL1XR1, TBX2, TCF21, TCF4, TERF2IP, TFPI, TGFBR3, TGM2, THRAP3, THUMPD1, TIMP3, TLE5, TLN1, TMBIM1, TMED4, TMEM245, TMEM47, TMEM59, TMEM9, TMOD3, TMT1A, TMTC3, TNFSF13B, TNRC6B, TNS1, TNXB, TOB1, TPCN1, TSC22D1, TSC22D3, TSPAN3, TSPAN4, TSPAN8, TSPYL1, TTC19, UACA, USP22, USP53, VGLL3, VSTM4, WASF2, WNT2, WSB1, ZBTB16, ZBTB20, ZEB2, ZFHX3, ZFP36L2, ZKSCAN1, ZMIZ1, ZNF106, ZNF302, ZYX

Column: Table1.xlsx-Table_S9-Buechler_PanFibroblast_lung_PI16_adventitial
Genes (773): ABCA8, ABCA9, ABCC9, ABCE1, ABCF2, ABHD5, ABI3BP, ABL1, ABL2, ABLIM1, ACADVL, ACKR3, ACLY, ACSL4, ACTB, ACTG1, ADAM33, ADAMTS1, ADAMTS15, ADAMTS4, ADAMTSL4, ADD3, ADGRD1, ADH1B, ADIRF, ADRM1, ADSS2, AFF4, AFG3L2, AGO2, AHCTF1, AHNAK, AHR, AHSA1, AKAP12, AKIRIN1, AKIRIN2, AKR1C1, AKR1C2, AKR1C3, ALDH1A3, ALDOA, ALG13, ALKBH2, AMD1, ANGPTL1, ANGPTL4, ANK2, ANXA1, ANXA2, ANXA5, AOX1, APLP2, APOD, APP, APPL1, ARC, ARF1, ARHGAP10, ARID5B, ARL4D, ARL5A, ARL6IP1, ARPC5L, ASS1, ATP13A3, ATP1A1, ATP1B3, ATP6V0C, B4GALT1, BAG1, BAIAP2, BAZ1A, BCCIP, BCHE, BCL3, BDKRB1, BDKRB2, BIN1, BMERB1, BNIP2, BOC, BRIX1, BST1, BTG3, BZW1, BZW2, C16orf89, C1QBP, C1QTNF3, C1orf21, C3, C7, CAB39L, CADM3, CALHM2, CAMK1, CAPN2, CBLB, CBR3, CCDC47, CCDC80, CCDC85B, CCL2, CCN5, CCND2, CCNH, CCNT1, CCPG1, CCT2, CCT3, CCT4, CCT5, CCT6A, CCT7, CCT8, CD200, CD248, CD302, CD34, CD44, CD55, CD59, CD68, CD74, CDC42EP2, CDC42EP4, CDC42SE1, CDK17, CDKN1A, CEBPD, CEBPZ, CELF2, CENPW, CFB, CFD, CFH, CFI, CHD1, CHRDL1, CILP, CKB, CLCF1, CLDN11, CLDND1, CLEC3B, CLINT1, CLIP1, CLTB, CLU, CNBP, CNN1, COL14A1, COQ10B, COTL1, CPE, CPQ, CPXM1, CPXM2, CPZ, CRABP2, CREB5, CREG1, CREM, CRIP1, CRISPLD2, CRTAP, CSNK1A1, CSNK1D, CST3, CTNNAL1, CTSF, CTSH, CTSL, CXCL12, CYBRD1, CYCS, CYP1B1, CYSTM1, DAB2, DBN1, DCAF13, DCBLD2, DCLK1, DCN, DCUN1D5, DDAH2, DDOST, DDX18, DDX21, DDX24, DDX27, DDX3Y, DDX5, DHRS3, DHX15, DHX36, DIMT1, DKC1, DNAJA1, DNAJA2, DNAJB9, DNAJC2, DNMBP, DNTTIP2, DOK5, DUSP5, DUSP6, EBF1, EBNA1BP2, EEF1G, EFEMP1, EGFR, EGR3, EIF1, EIF1AX, EIF1B, EIF2S1, EIF3A, EIF3J, EIF3M, EIF4A1, EIF4A3, EIF4E, EIF4G1, EIF4G2, EIF5, EIF5A, EIF5B, ELF1, ELL2, ELOVL5, EMD, EMILIN2, EMP1, EMP3, ENO1, EPB41L3, EPHX1, EPS8, ERRFI1, ESYT2, ETF1, EVA1C, EXOSC4, F10, F3, FAIM2, FAM180A, FAT1, FBL, FBLN1, FBLN2, FBLN5, FBN1, FCGRT, FEM1C, FERMT2, FGF2, FGF7, FGFR1, FHL1, FHL2, FILIP1, FKBP1A, FLNC, FOSL1, FOSL2, FST, FSTL1, FSTL3, FUNDC2, FUS, FXYD1, FXYD5, FZD4, G3BP1, GABARAP, GABARAPL1, GABPB1, GART, GAS7, GATA6, GBE1, GCLM, GFPT2, GFRA1, GLIS3, GLUL, GNB2, GNG11, GNG12, GNL2, GNL3, GNPNAT1, GNPTG, GNS, GPATCH4, GPCPD1, GPNMB, GPRC5A, GPX3, GRPEL1, GRWD1, GSN, GSPT1, GSTM3, GSTM5, GTF2B, GTPBP4, GUSB, GYPC, H2AX, HAS1, HAS2, HEG1, HIF1A, HIGD1A, HIPK3, HLA-DRB1, HMGA1, HMOX1, HNRNPA0, HNRNPA2B1, HNRNPAB, HNRNPDL, HNRNPF, HNRNPH3, HNRNPK, HNRNPU, HRH1, HSD3B7, HSP90AB1, HSPA14, HSPA4, HSPA9, HSPB6, HSPB8, HSPD1, HSPE1, HSPH1, HTRA3, HYCC1, IDI1, IFI16, IFITM2, IGF1, IGF2, IGFBP4, IGFBP5, IGFBP6, IGSF10, IL11RA, IL1R1, IL33, IL6ST, ILF2, IMP4, INPP1, INSIG1, IPO7, ITGA5, ITIH5, ITM2A, ITM2B, IVNS1ABP, JAG1, JMJD1C, KAZN, KCTD20, KDM6B, KLF3, KLF4, KLF9, KLHL21, KPNA2, KPNA4, LAMB2, LAMC1, LARP4, LARP6, LDHA, LDLR, LEPR, LGALS3, LHFPL2, LIMA1, LMNA, LRP1, LRRC59, LRRN4CL, LSP1, LTBP4, LTBR, LXN, LYAR, MAFF, MAP1B, MAP2K1, MAP2K3, MAP3K8, MAPK1IP1L, MAPRE1, MAT2A, MBNL1, MEDAG, MEST, METAP2, METRNL, MFAP5, MFSD1, MGAT1, MGP, MGST1, MIF, MLF2, MLLT11, MPZL1, MRGPRF, MRTO4, MSX1, MT1A, MT1E, MT1M, MT1X, MT2A, MTCH1, MTHFD2, MYC, MYO1E, NAA15, NAA50, NABP1, NAF1, NAMPT, NAPA, NCALD, NDEL1, NDRG1, NEGR1, NFATC1, NFE2L2, NFIA, NFIB, NFIL3, NGDN, NGRN, NIFK, NIP7, NME1, NME2, NNMT, NOB1, NOLC1, NOP16, NOP2, NOP56, NOP58, NPM1, NR4A1, NR4A3, NRIP1, NT5E, NUCLEOLIN, NUDT4, NUFIP2, NUP153, NUP98, NXT1, OAF, OGN, OSMR, OSR1, PA2G4, PAICS, PAK1IP1, PAK2, PAMR1, PCBP1, PCBP2, PCGF5, PCOLCE2, PCYOX1, PDE4D, PDGFRL, PDK4, PDLIM4, PEA15, PER1, PFDN2, PFKP, PGD, PHF20, PHGDH, PHLDB1, PHLDB2, PI16, PID1, PIGT, PIM1, PIM3, PITHD1, PITPNB, PLA2G2A, PLA2G5, PLAAT3, PLAC9, PLAUR, PLBD1, PLIN2, PLSCR1, PLSCR4, PLTP, PLXDC1, PNN, PNO1, PNPLA2, PNPLA8, PNRC1, PODN, POLR1C, POLR1E, PPIA, PPP2R2A, PPRC1, PPTC7, PRCP, PRDX1, PRDX3, PRDX6, PROS1, PRRC2C, PSAP, PSMA6, PSMD11, PSMD12, PTBP1, PTGDS, PTGES3, PTGIS, PTP4A1, PTPRS, PTRH2, PTX3, PUF60, PXDC1, PXN, RAB7A, RABGEF1, RAD23B, RAMP2, RAN, RANBP2, RARRES1, RBM25, RBM39, RBM4, RBMS1, RDH10, REL, REXO2, RFK, RHEB, RHOQ, RIOK1, RLF, RNASE4, RNF13, RNF149, RNH1, RNPS1, RPF2, RRP1, RRP15, RSL1D1, RSPO3, RTN3, RTN4, S100A10, S100A16, S100A4, SAFB2, SAMHD1, SAT1, SBDS, SCAF4, SCARA3, SCARA5, SCGB3A1, SCML1, SCPEP1, SDC4, SDCBP, SDHD, SEH1L, SELENBP1, SEMA3B, SEMA3C, SERBP1, SERPINE1, SERPINF1, SERPING1, SERTAD2, SF1, SFPQ, SFRP1, SFRP2, SFRP4, SGCE, SGK1, SH3BGRL3, SH3BP5, SLBP, SLC16A1, SLC16A7, SLC19A2, SLC20A1, SLC25A32, SLC25A33, SLC25A4, SLC25A5, SLC2A3, SLC3A2, SLC43A3, SLC4A7, SLFN11, SLIT3, SLPI, SMAD3, SMCHD1, SMG1, SMIM14, SMOC2, SMS, SNED1, SNRPA, SNRPB, SNRPD1, SNU13, SNX21, SNX9, SOAT1, SPAG9, SPARCL1, SPRY2, SPSB1, SPTAN1, SPTBN1, SPTSSA, SQSTM1, SRGAP1, SRGN, SRM, SRPX, SRSF1, SRSF2, SRSF5, SRSF7, SS18L2, ST3GAL1, STAT3, STEAP1, STEAP2, STIP1, STK17A, STK40, STOM, STRAP, STX12, STXBP1, SULT1A1, SVEP1, SYNCRIP, TAGLN2, TASOR2, TCERG1, TCN2, TCP1, TFAM, TFPI, TFPI2, TFRC, TGFBR2, TGFBR3, TGIF1, TGS1, THBS1, TIMM23, TIPARP, TKT, TMED5, TMEM165, TMEM176A, TMEM70, TNFAIP6, TNFRSF12A, TNFRSF1A, TNRC6C, TNXB, TOMM40, TOMM5, TOP1, TPM3, TPPP3, TRAF4, TRIB1, TRIO, TRIOBP, TRIP10, TRMT10C, TSC22D2, TSHZ2, TSR1, TUBA1B, TUBA1C, TUBB2A, TUBB2B, TUBB3, TUBB4B, TUBB6, TWIST2, TXLNG, TXN, TXNRD1, UAP1, UBA2, UBAP1, UBE2D3, UBE2N, UBE2V1, UBE3A, UCK2, UGDH, UGP2, UQCRFS1, USP10, USP12, USP15, USP36, USP53, UTP18, VAPA, VASN, VAT1, VEGFA, WAPL, WDR1, WDR43, WDR45B, WDR74, WT1, XBP1, XRCC6, YBX3, YTHDF2, YWHAB, YWHAE, YWHAG, YWHAZ, ZBTB16, ZC3H11A, ZC3H15, ZDHHC9, ZFAND5, ZFP36L1, ZFP36L2, ZNF331, ZNF385A, ZNF593, ZNF800, ZPR1, ZSWIM6, ZYX

Column: Table1.xlsx-Table_S9-Buechler_PanFibroblast_PDAC_LRRC15
Genes (467): A1BG, ACTA2, ACTB, ACTG1, ACTN1, ADAM12, ADAMTS12, ADRA2A, AEBP1, AK1, ALDH18A1, ALDH1B1, ANGPTL2, ANKH, ANKRD37, ANOS1, ANTXR1, ANXA2, APOD, ARF4, ARL2BP, ARL4C, ARMCX2, ASPN, ATF3, ATP6V0C, BACE2, BAG3, BASP1, BCAS2, BCAT1, BGN, BHLHE40, BMP1, BRD2, BST2, BTG2, C11orf24, C18orf32, C1QTNF1, C1QTNF3, C1QTNF6, C1QTNF7, C1orf198, CACYBP, CADM1, CALD1, CALU, CAMTA2, CAPG, CCN1, CCN2, CCN4, CCN5, CCND1, CD276, CD55, CD68, CD83, CD9, CD99, CDC42EP3, CDKN1A, CDKN2A, CERCAM, CH25H, CHN1, CHPF, CHST14, CILP2, CKAP4, CLEC11A, CLIC4, CMTM3, CNN2, CNN3, CNTN1, COL10A1, COL11A1, COL12A1, COL1A1, COL1A2, COL5A2, COL8A1, COL8A2, COLGALT1, COMP, COPS8, COX16, CPE, CPZ, CREB3L1, CRISPLD1, CRTAP, CRYAB, CSRNP1, CSRP2, CTHRC1, CTNNB1, CTSB, CTSK, CTSZ, CXCL2, CXCL3, CYP26A1, DAP, DDIT4, DIO2, DNAJA1, DNAJA4, DNAJB1, DNAJB4, DNAJB6, DPYSL3, DSG2, DUSP1, DUSP10, DYNLT3, EDIL3, EDNRA, EEF1A1, EEF1G, EFEMP2, EGFL6, EGR1, EGR2, EGR3, EIF2S3, EIF4A3, ELL2, EOLA2, EPHA3, ERN1, FAM3C, FAP, FBLN2, FBXO32, FIBIN, FKBP10, FKBP4, FKBP7, FKBP9, FN1, FNDC1, FOS, FOSB, FOXP1, FSCN1, FTSJ1, FZD1, GABARAP, GADD45B, GALNS, GAPDH, GAS1, GAS6, GASK1B, GDI1, GEM, GGT5, GJA1, GJB2, GLA, GLMP, GLT8D1, GLT8D2, GLUL, GNG10, GOLM1, GOPC, GPC1, GPX7, GPX8, GREM1, GRP, H1-0, H2AX, H3-3B, HAPLN3, HCFC1R1, HERPUD1, HES4, HLA-B, HLA-C, HMGN4, HOXA5, HOXB2, HOXB5, HS3ST3A1, HSP90AA1, HSP90AB1, HSPA1A, HSPA1B, HSPA2, HSPA5, HSPA6, HSPA8, HSPB1, HSPD1, HSPE1, HSPH1, HTRA1, ID1, ID3, ID4, IDS, IER2, IER3, IER5, IFFO1, IFI27, IFI6, IFRD1, IFT52, IGFL2, IL32, ILK, INHBA, IRS2, ISLR, ITGA11, ITGB5, ITGBL1, ITPRIP, JMJD6, JUN, JUNB, KCNE4, KDELR2, KDELR3, KIAA1217, KIF26B, KIFAP3, KLF10, KLF6, LAMP5, LDOC1, LEF1, LMCD1, LMO7, LOXL1, LOXL2, LRRC15, LUM, MAFB, MAFF, MAGED1, MAGED2, MAPRE2, MARCKSL1, MARVELD1, MATN3, MBOAT2, MDK, MFAP2, MICAL2, MID1, MIF, MITF, MMP11, MMP14, MMP19, MMP2, MORF4L2, MSRB3, MXRA5, MXRA8, MYH9, MYL9, NDUFA12, NEK6, NET1, NFKBIA, NFKBIZ, NGRN, NLGN4X, NME2, NOX4, NPTX2, NR4A1, NR4A2, NR4A3, NREP, NRP2, NT5E, NTM, NUAK1, NXN, OLFML2B, OLFML3, OMD, OSR2, P3H1, P3H4, P4HA1, P4HA3, P4HB, PABPC1, PALLD, PAM, PAPSS1, PARVA, PCOLCE, PCSK5, PDGFC, PDGFRL, PDK3, PDLIM3, PDLIM5, PDLIM7, PEA15, PERP, PFN2, PGK1, PKM, PLK2, PLK3, PLOD1, PLOD2, PMAIP1, PMEPA1, PML, PODNL1, POSTN, PPIC, PPP1R15A, PRDX4, PRELP, PRRX1, PRSS23, PTGER3, PTK7, PTP4A1, PTPN14, PTTG1IP, PYCR1, RAB23, RAB31, RAI14, RASD1, RBM3, RCAN2, RCN1, RCN3, RERG, RGCC, RGS16, RGS2, RGS3, RHOA, RHOB, RHOD, RIN2, RNF144A, ROR2, RPN1, RUNX2, SCARF2, SDC1, SEC13, SEPTIN11, SERPINH1, SERTAD1, SFRP2, SFRP4, SH3BGRL, SHISA4, SHISA5, SKIL, SLC12A8, SLC16A3, SLC38A5, SLC39A13, SLC39A14, SLC44A1, SLC66A3, SMAD1, SMCO4, SMIM3, SMOC2, SMYD3, SNAI1, SNAI2, SNX7, SORBS3, SPARC, SPATS2L, SPG21, SPHK1, SPOCK1, SPON1, SQSTM1, SRPX2, SSPN, SSR3, STK17B, SUGCT, SULF1, SULF2, SUMO3, SYAP1, SYT1, SYTL2, TAGLN, TCEAL7, TCF12, TCF4, TDRP, TENM3, TES, TGFB1I1, TGFBI, THBS2, THY1, TIMP3, TM9SF1, TMED2, TMEM109, TMEM119, TMEM200A, TMEM263, TMEM45A, TNFAIP3, TNFAIP6, TOB1, TOM1, TPBG, TPM1, TPM4, TPST2, TRIM59, TSC22D3, TSKU, TSPO, TSPYL2, TUBA1A, TUBA1B, TUBA1C, TUBB, TUBB2A, TUBB2B, TUBB3, TUBB4B, TUSC3, UBC, UBE2V1, UBQLN2, UBTD1, UNC5B, VAT1, VCAM1, VCAN, VGLL4, VIM, VOPP1, VSNL1, XBP1, YWHAZ, ZBTB21, ZC3H12A, ZEB1, ZFAND2A, ZFHX4, ZFP36, ZFP36L1, ZNF331, ZNF503

Column: Table1.xlsx-Table_S9-Chen_PRAD_CAF_0
Genes (32): ADGRF5, ARHGDIB, CA4, CALD1, CCDC102B, COL4A1, COX4I2, COXFA4L2, CPE, CPM, EPAS1, EPS8, GJC1, GUCY1A2, HIGD1B, HMGB1, IFITM3, IGFBP7, ITGB1, KLK3, LHFPL6, MYO1B, NOTCH3, PDGFRB, PPP1R14A, RGS5, SEPTIN11, SEPTIN7, SPARC, STEAP4, TMSB4X, TXNIP

Column: Table1.xlsx-Table_S9-Chen_PRAD_CAF_1
Genes (123): ABHD5, ADAMTS1, ADAMTS4, APOE, ARHGAP10, ARIH1, ATF3, ATF4, ATP5F1A, BAG3, BRD2, BTG1, BTG2, C11orf96, CA2, CCL2, CCNL1, CDC42EP4, CDKN1A, CEBPB, CEBPD, CRISPLD2, CSRNP1, CSRP2, DNAJA1, DNAJB1, DNAJB4, DUSP5, DYNLL1, EDNRB, EGR1, EGR2, EIF1, EIF4A1, EIF4A3, FOS, FOSB, FUS, GDF11, GEM, GJA4, GLA, H2AX, H3-3B, H4C3, HERPUD1, HES1, HEXIM1, HLA-C, HLA-E, HOPX, HSP90AA1, HSP90AB1, HSPA1A, HSPA1B, HSPA8, HSPB1, HSPH1, ID1, ID3, IER2, IL6, IRF1, IRF9, JPT1, JUN, JUNB, JUND, KDM6B, KLF2, KLF4, KPNA2, LMNA, LSMEM1, MAFF, MCL1, MIDN, MT1A, MT1E, MT1M, MT2A, MYC, MYLIP, NAMPT, NR4A1, NR4A2, OAZ2, OPA3, PABPC1, PHLDA1, PIM3, PLK3, PNRC1, PPP1R10, PPP1R15A, RBM8A, RGCC, RGS16, RHOB, SAT1, SEMA4A, SERTAD1, SERTAD3, SLC25A5, SLC25A6, SLC2A3, SLC3A2, SOCS3, SOX4, STAT3, TLCD2, TOB1, TUBA1A, TUBA1B, TUBB4B, UBB, UBC, UBE2S, VMP1, YBX3, ZFP36, ZFP36L1, ZSWIM4

Column: Table1.xlsx-Table_S9-Chen_PRAD_CAF_2
Genes (265): A2M, ABCA6, ABCA9, ABI3BP, ABLIM1, ADD3, ADH1B, AEBP1, AFDN, ALDH1A1, ANXA1, ANXA2, APOD, ARL4C, BHLHE41, BHMT2, BICC1, BMP4, BNC2, BOC, C14orf132, C1QTNF3, C1R, C1S, C3, C7, CCDC80, CCN2, CD34, CDC42EP3, CDH11, CDO1, CELF2, CERCAM, CES1, CFD, CFH, CGNL1, CHPF, CHRDL1, CILP, CLDN11, CLEC11A, CLMP, CLU, COL10A1, COL11A1, COL15A1, COL16A1, COL1A1, COL1A2, COL5A1, COL6A2, COL8A1, COLEC12, COMP, CPVL, CPXM1, CRABP2, CREB3L1, CREBZF, CST3, CTHRC1, CTSH, CTSK, CXCL12, CXCL14, CYBRD1, CYP1B1, DAB2, DCLK1, DCN, DHRS3, DIO2, DNAJC11, DPT, DPYSL3, EFEMP1, ELN, EPSTI1, F3, FAP, FBLN1, FBLN2, FBLN5, FBN1, FGF7, FGL2, FIBIN, FLRT2, FST, FTL, G0S2, GAS1, GAS7, GASK1B, GJA1, GPC3, GPNMB, GPX8, GSN, GSTM5, HMCN1, HPS5, HSD11B1, HSPA6, HSPG2, HTRA1, HTRA3, IGF1, IGF2, IGFBP3, IGFBP4, IGFBP5, IGFBP6, IL15RA, IL1R1, IL32, IL33, INHBA, INMT, ISLR, ITGA11, ITGBL1, ITM2A, ITM2B, JAM2, KCTD12, KLF5, LEPR, LGALS3, LOX, LOXL1, LPAR1, LRP1, LSAMP, LSP1, LTBP2, LTBP4, LUM, LXN, LY6E, MAN1A1, MATN2, MCUB, MFAP2, MFAP4, MFAP5, MGP, MGST1, MMP14, MMP2, MMP23B, MOXD1, MPZL1, MRC2, MXRA5, MXRA8, MYH10, NAV1, NBEAL1, NBL1, NDRG1, NEGR1, NFIX, NNMT, NOVA1, NOX4, NPC2, NR2F1, NT5E, NTM, NUMBL, OGN, OLFML3, OMD, PAM, PCDH9, PCOLCE, PCOLCE2, PCSK5, PDGFD, PDGFRA, PDGFRL, PDLIM4, PDPN, PI16, PID1, PLA1A, PLD3, PLTP, PLXDC2, PODN, POSTN, PPP3CA, PRELP, PRNP, PRSS23, PSAP, PTGDS, PTGFR, PTGIS, PTN, RARRES1, RARRES2, RCN3, RDH10, RNASET2, RNF217, RORB, S100A10, S100A11, S100A13, S100A16, S100A6, SAMD11, SBDS, SCARA5, SCN7A, SDC3, SDF4, SEC24D, SEMA3C, SERPINE2, SERPINF1, SFRP1, SFRP2, SFRP4, SGCD, SH3BP5, SH3D19, SHPK, SLC1A4, SLC6A6, SLPI, SMAD9, SMARCA2, SPOCK1, SPON1, SRPX, SSC5D, SSPN, STRA6, SUGCT, SULF1, SVEP1, THBS2, THSD4, TIMP1, TIMP2, TMEM119, TMEM176A, TMEM176B, TMEM45A, TMSB10, TNFSF10, TNFSF13B, TNXB, TSHZ2, TSKU, TWIST2, UCHL1, VCAN, VIT, ZFHX4

Column: Table1.xlsx-Table_S9-Chen_PRAD_CAF_3
Genes (81): ADAMTS12, ADAP2, ANXA6, ARPC2, ATP5F1C, BGN, BTF3L4, CADM1, CCR10, CCT3, CD248, CD59, CDC42EP1, CERS6, CFL1, CHN1, CLIC1, CLTA, COL18A1, CSPG4, CYBA, DCLK3, ECM1, EIF4EBP1, ELOVL2, ENPEP, FAT1, FOXS1, GAPDH, GIPC1, GLIPR2, GMFG, GNG11, GRN, GSTK1, GTF2F2, HEYL, HTR1F, IFI27, INAFM1, KCNE4, LAMC1, LDHB, LIMS1, LPL, LRRC32, MAGED2, MARCKSL1, MCAM, MEST, MRPS18B, MYL12A, NES, OLFML2A, OLFML2B, OSTC, PDLIM1, PFN1, PHPT1, PLAT, PLOD1, POLR2G, POMP, PPP1CA, PTPRE, RFTN1, RPL7A, RPLP0, RPS19, RPS7, SERPINH1, SF3B5, SLC29A1, TAGLN2, TGFB1I1, TPM4, TPPP3, TRIP6, VASP, ZBED6, ZNF428

Column: Table1.xlsx-Table_S9-Chen_PRAD_CAF_4
Genes (361): A1BG, ACAN, ACTA2, ACTB, ACTC1, ACTG2, ACTN1, ACTN4, ACVR1C, ADGRL3, ADIRF, AHNAK, AK1, AKAP1, AKAP6, AMD1, AMIGO2, ANAPC16, ANGPTL1, APLP2, AQP1, ARC, ARL2, ARPC1A, ARPC1B, ATP10A, BARD1, BCAM, BCAS4, BCL6, BMERB1, BRSK2, BTC, C12orf75, C1QTNF1, CALM2, CALM3, CAMK2G, CAMTA1, CAP2, CAPZA2, CASQ2, CAV2, CAVIN1, CAVIN3, CCDC107, CCDC3, CCDC69, CCDC9B, CCNI, CD151, CD164, CD46, CD82, CDH13, CDS2, CFL2, CHMP4B, CHURC1, CITED2, CKB, CLIC4, CNKSR3, CNN1, COX14, COX17, COX20, COX7A2L, CPEB4, CRIM1, CRIP1, CRIP2, CRYAB, CSDC2, CSDE1, CSRP1, CX3CL1, CYB5R3, DACT3, DAPK3, DEPP1, DES, DGKG, DIXDC1, DMKN, DMPK, DMTN, DNAJC18, DSTN, DTNA, DUSP1, DUSP22, DUSP26, DUSP3, EDIL3, EFHD1, EIF4A2, EIF4B, ELL2, ENAH, ENTPD1, EPDR1, ETFB, ETS2, EVA1C, FABP3, FADS3, FAM107B, FAM20C, FAU, FBXO32, FCMR, FHL1, FHL5, FLNA, FLNC, FOSL2, FOXC1, FOXC2, FXYD1, GABARAPL1, GADD45B, GADD45G, GFOD1, GJA5, GLUL, GMDS, GMPR, GPC6, GPRC5C, GULP1, GYG1, H2BC21, HACD1, HACD4, HADH, HOXB2, HRH2, HSDL2, HSF1, HSPB7, HSPB8, ID4, IFRD1, IGHMBP2, ILK, IMPA1, INPP5A, INTS6, IPO7, IRAG1, IRF2BP2, ITGA3, ITGA5, ITGA8, ITIH3, JPH2, KALRN, KCNA5, KCNAB1, KCNMA1, KCNMB1, KIF1B, KIF1C, LBH, LDB3, LDHA, LDOC1, LGI4, LGR6, LIMS2, LMOD1, LPP, LRRC2, MAOB, MAP3K7CL, MAP7D3, MAPRE2, MBNL1, MFGE8, MFHAS1, MKNK2, MMADHC, MOB2, MPDZ, MRAP2, MRGPRF, MRPL33, MSMB, MSRB3, MT1X, MTHFD2, MTSS1, MXI1, MYH11, MYL6, MYL9, MYLK, MYO1D, MYO9A, MYOCD, MYOM1, NAV2, NDFIP1, NDNF, NDUFAF2, NET1, NEXN, NFKBIZ, NIBAN1, NPNT, NPY1R, NR1H2, NR4A3, NRGN, NRIP2, NT5DC3, NTF3, NTRK2, NTRK3, NUDT4, NXF1, NXPH3, OAT, OSER1, P2RX1, PALLD, PBXIP1, PCDH10, PCP4, PCSK7, PDE4DIP, PDE5A, PDGFC, PDK4, PDLIM3, PDLIM7, PEG10, PGAM2, PGM5, PHLDA2, PHLDB2, PKM, PLN, PLP2, PLPBP, PLS3, PLXNB1, PM20D2, POLR2K, PPP1CB, PPP1R12A, PPP1R12B, PPP1R3C, PPP2R2B, PPP4R3B, PRDM16, PRUNE2, PTMA, RALY, RAMP1, RASL12, RASSF3, RBM24, RBPMS, RBPMS2, RCAN2, REEP1, RERGL, RGS3, RHOD, RNF150, RPL37A, RPLP1, RPS10, RPS21, RPS25, RPS27, RSL24D1, RYR2, SAMD4A, SAV1, SBSPON, SCARA3, SCUBE3, SCX, SDC4, SELENOM, SELENOW, SGCA, SH3BGR, SH3BGRL, SHISA4, SLC25A4, SLC38A1, SLC7A2, SLC8A1, SLCO5A1, SLMAP, SNCG, SNRNP25, SNTA1, SNX10, SOD3, SORBS1, SORBS2, SORL1, SORT1, SPEG, SPOP, SPRYD3, SUN1, SUN2, SUSD5, SVIL, SVIP, SYBU, SYNM, SYPL1, TAF7, TAGLN, TBC1D1, TEAD3, TENT5B, TENT5C, THRA, TIMP3, TMBIM1, TMEM123, TMEM160, TMEM38B, TMEM47, TMOD1, TNC, TOB2, TOMM7, TPD52L2, TPM1, TPM2, TRIM36, TSC22D1, TSPAN2, TSPO, TTLL7, TUBA4A, TUBB2A, TWSG1, UBE2H, URB1, VIM, VPS13D, WDR1, WIF1, WTIP, YME1L1, YWHAQ, ZBTB16, ZFAND1, ZFAND5, ZFHX3, ZFYVE21

Column: Table1.xlsx-Table_S9-Chen_Prostate_Fib1_ECMFibroblasts
Genes (102): ABI3BP, ADH1B, AEBP1, APOD, APOE, ASPN, BEX3, BGN, C1QTNF3, C1R, C1S, C3, C7, CAVIN3, CCDC80, CFD, CFH, CILP, CLEC11A, COL14A1, COL1A1, COL1A2, COL3A1, COL5A1, COL5A2, COL6A1, COL6A2, COL6A3, CRIP1, CST3, CTHRC1, CTSK, CXCL12, CXCL14, CYBRD1, DCN, DPT, EFEMP1, ELN, ELOB, FBLN1, FBLN2, FBLN5, FBN1, FSTL1, FXYD1, GPNMB, GSN, HTRA1, IGF1, IGFBP4, IGFBP6, ITM2A, LAPTM4A, LGALS1, LHFPL6, LRP1, LTBP4, LUM, MATN2, MFAP4, MFAP5, MGP, MMP2, MMP23B, MXRA8, OAF, OGN, OLFML3, PCOLCE, PCOLCE2, PI16, PLAC9, PMP22, PPIC, PTN, RACK1, S100A10, S100A13, S100A4, S100A6, SELENOF, SELENOP, SERPINE2, SERPINF1, SERPING1, SFRP1, SFRP2, SFRP4, SOD3, SPARC, SPON2, SRPX, TCEAL9, THY1, TIMP1, TIMP2, TIMP3, TNFAIP6, TNXB, VCAN, VIM

Column: Table1.xlsx-Table_S9-Chen_Prostate_Fib2_apFibrocytes
Genes (42): A2M, ABCA8, AKR1B1, APCDD1, APOD, BEX3, C1R, C1S, CCN1, CFD, CLEC11A, COL1A1, COL1A2, COL6A1, COL6A2, CYGB, DCN, DKK3, FBLN1, FOXF1, GUCA1C, IGF1, LGALS1, LTBP4, LUM, MFAP4, MMP2, NR2F1, OLFML3, OSR2, PDGFRA, PITX1, PLAT, PLTP, PTGDS, PTN, RARRES2, RBP4, SERPINF1, SLC14A1, SRPX, TCF21

Column: Table1.xlsx-Table_S9-Chen_Prostate_Fib3_earlyCAF
Genes (122): A2M, ACSL4, ADAMTS4, ADM, AKAP12, APOE, AREG, ARRDC3, C11orf96, C1QTNF1, C1R, C1S, CCDC71L, CCL2, CCN1, CD40, CEBPB, CEBPD, CFH, CH25H, COL1A1, COL1A2, COL3A1, COL5A2, COL6A1, COL6A2, COL6A3, CREM, CRISPLD2, CTSC, CTSL, CXCL1, CXCL10, CXCL8, CYGB, DDIT4, DDX21, DUSP1, DUSP5, EGR1, EIF4A1, ELOC, EMILIN1, EMP1, EMP3, F3, FBLN1, FGF7, FST, G0S2, GDF15, GEM, ICAM1, IER3, IL11, IL32, IL33R, IL6, INHBA, KDM6B, LIF, LTBP4, LUM, MCL1, MFAP4, MMP2, MT1A, MT1E, MT2A, NCOA7, NFKB1, NNMT, NR4A1, NR4A2, NRG1, PCOLCE, PDPN, PHLDA1, PLAT, PLAU, PLAUR, PLTP, PRDM1, PTGDS, PTGES, PTGS2, PTN, PTPN1, PTX3, RARRES1, RARRES2, RDH10, RGS16, RND3, RNF24, SELENOM, SERPINE1, SERPINF1, SMOX, SOCS3, SOD2, SPSB1, STC1, TCIM, TFPI, TFPI2, TGFBI, THBS1, TIMP1, TMEM158, TNC, TNFAIP2, TNFAIP3, TNFAIP6, TNFRSF11B, TNFRSF12A, TOP1, TRIB1, TRPA1, TSLP, VASN, VCAM1

Column: Table1.xlsx-Table_S9-Chen_Prostate_SM1
Genes (93): ACTA2, ACTB, ACTC1, ACTG2, ACTN1, ALDOA, ATP5F1C, ATP5F1E, ATP5MC2, ATP5ME, ATP5MG, ATP5MJ, ATP5MK, ATP5PD, ATP5PF, CALD1, CAV1, CAVIN1, CAVIN2, CCL2, CCN2, CFL2, CLIC4, CNN1, COL4A1, COL4A2, COX7A1, CRYAB, CSRP1, DES, DSTN, ELOB, ENAH, ERRFI1, FHL1, FILIP1, FLNA, FLNC, FN1, HOPX, HSPB1, HSPB6, HSPB8, ILK, ITGA5, ITGB1, KANK2, LMOD1, LPP, MAP1B, MSRB3, MYH11, MYL6, MYL9, MYLK, NEXN, NIBAN1, PALLD, PCP4, PDLIM3, PDLIM7, PGM5, PKIG, PLN, PPP1R12A, PPP1R12B, PPP1R14A, PRSS23, PTGS1, RAB23, RAP1A, RARRES2, RBPMS, RRAD, S100A13, SBSPON, SCRG1, SELENOM, SELENOW, SLMAP, SMTN, SORBS1, SORBS2, SVIL, SYNM, SYNPO2, TAGLN, TGFB1I1, THBS1, TNS1, TPM1, TPM2, VCL

Column: Table1.xlsx-Table_S9-Chen_Prostate_SM2
Genes (15): AGR2, AMD1, CLDN3, CLDN4, ELF3, GADD45G, GDF15, GLO1, ID1, SERPINB11, SLC4A4, TFF1, TGM4, TRPM8, TSPAN8

Column: Table1.xlsx-Table_S9-Chen_Prostate_SM3
Genes (55): ADAMTS4, APOE, AXL, BGN, C11orf96, CALD1, CAMK2N1, CAVIN3, CCL19, CCL2, CCL21, CCL8, CEBPD, COL18A1, COX4I2, COXFA4L2, CRISPLD2, ECRG4, EPAS1, EPS8, FRZB, FXYD1, GEM, GJA4, GPC3, GPM6B, GPX3, HES4, HIGD1B, ID3, IFITM2, IGFBP2, IGFBP5, IGFBP6, IGFBP7, ISYNA1, JUNB, LGI4, LHFPL6, MFGE8, MT1A, MYC, NOTCH3, NR2F1, NR2F2, PDGFRB, PTP4A3, RGS16, RGS5, SELENOM, SEPTIN7, STEAP4, TIMP3, TINAGL1, TPPP3

Column: Table1.xlsx-Table_S9-Ding_PRAD_C0_IER2_fibroblasts
Genes (5): CRYAB, DNAJB1, HSPA1A, HSPA1B, IER2

Column: Table1.xlsx-Table_S9-Ding_PRAD_C2_ABI3BP_fibroblasts
Genes (5): ABI3BP, CLU, MGP, SERPINE1, SFRP4

Column: Table1.xlsx-Table_S9-Ding_PRAD_C3_MEOX2_fibroblasts
Genes (5): APOD, DDIT4, IFI27, MEOX2, PI16

Column: Table1.xlsx-Table_S9-Du_PanCancer_ADAMDEC1_TrsFib
Genes (759): A1BG, A2M, A4GALT, ABCA1, ABCA10, ABCA6, ABCA8, ABCC4, ABHD16A, ABHD5, ACKR3, ACP5, ACSL4, ACVRL1, ADAM28, ADAMDEC1, ADAMTS1, ADAMTSL1, ADAMTSL3, ADAMTSL4, ADD3, ADGRL2, ADGRL3, ADH1B, ADH5, ADI1, ADM, AGAP1, AHCTF1, AIG1, AK3, AKR1B1, AKR7A2, ALDH16A1, ALDH1A3, ALDH3A2, ALKAL2, ALS2CL, ANAPC16, ANGPTL1, ANK3, ANP32B, APLP2, APMAP, APOBEC3G, APOC1, APOE, ARF5, ARHGAP10, ARHGAP15, ARHGAP20, ARHGAP24, ARHGAP6, ARHGEF6, ARL13B, ARRB1, ARRDC2, ARRDC3, ARSJ, ARSK, ASB3, ASL, ATMIN, ATOSA, ATP10D, ATP6V0C, BAG5, BARX1, BAZ2B, BDH2, BKGD, BMP2, BMP4, BMP5, BMPER, BOD1L1, BRD7, BSCL2, BST2, BTG1, C11orf96, C11orf98, C1GALT1C1, C1QTNF5, C1S, C1orf21, C2, C8orf88, CACHD1, CACNA2D1, CADM1, CALCOCO2, CARD16, CASP1, CCDC102B, CCDC68, CCDC71L, CCL11, CCL13, CCL2, CCL8, CCS, CD302, CD4, CD81, CDC25B, CDC37L1, CDC42EP2, CDC42EP5, CDKN1C, CEBPD, CEP85L, CFD, CFH, CHEK2, CHL1, CHST15, CHST7, CIB2, CIBAR1, CLDN23, CLEC2B, CLEC3B, CLIC6, CLMN, CLMP, CMIP, CNST, CNTN4, COL13A1, COL15A1, COL18A1, COL4A5, COL6A5, COL9A1, COLEC11, COQ2, COXFA4, CP, CPNE8, CPPED1, CPQ, CREG1, CRIP1, CRISPLD2, CRYBG3, CSF1, CSNK2A1, CSPP1, CSRNP3, CTDSPL, CTSC, CTSS, CUTC, CXCL1, CXCL14, CXCL6, CYGB, DAAM2, DAB2IP, DACH1, DAZAP2, DCBLD1, DDX24, DDX39B, DEFB1, DENND2A, DHRS4, DIAPH2, DKK3, DLG3, DLL1, DMKN, DNAJB1, DNPEP, DPM3, DPP4, DPYSL2, DRAM2, DST, DTX4, DYNC2I1, DYNLT3, ECE1, ECI1, ECM1, EDEM2, EDIL3, EDNRB, EEF1G, EEIG2, EFCC1, EFEMP1, EFHD1, EHD2, EIF4E3, ELANE, EMID1, EMILIN1, EMP2, ENPP6, ENSA, ENTPD1, EPB41L2, EPHA3, EPHA7, EPHX1, ERCC6L2, ERGIC3, ERO1B, ESRRA, ETS2, EXOC2, EXT1, F11R, FABP4, FABP5, FAM107A, FAM135A, FAM13A, FAM89A, FARP1, FAT4, FBH1, FBLIM1, FBLN1, FBLN5, FBXO9, FGD4, FGF10, FGF13, FGFR2, FGFR4, FGGY, FHL1, FHL2, FIGN, FILIP1L, FLT3LG, FLYWCH2, FMO3, FNDC3A, FOS, FOXF1, FOXF2, FOXJ3, FUCA2, FXYD1, FZD4, GABARAP, GABRA2, GABRE, GADD45G, GASK1B, GATD3, GCLC, GCLM, GCSH, GFRA1, GGT5, GINM1, GLUL, GMEB1, GMFG, GNAI1, GNG10, GNG11, GNPTG, GOLGA8B, GPATCH2, GPC4, GPC6, GPCPD1, GPR137B, GPR63, GPR68, GPS2, GRIA3, GRIA4, GRK5, GSTM1, GSTM2, GSTM3, GTF2IRD2B, GULP1, HAAO, HACD4, HAPLN1, HAS2, HBB, HDGFL2, HDGFL3, HIGD1A, HIPK2, HLA-F, HMGB1, HMGN4, HNRNPU, HOXA3, HSBP1, HSD17B2, HSD17B4, HSD17B8, HSPA1A, HSPA1B, HTATIP2, HVCN1, ID3, IFI27L2, IFITM1, IFT57, IFT80, IGDCC4, IGFBP3, IL15, IL15RA, IL1R1, IL33R, IL34, IL6ST, IL7, IPO8, IQGAP2, IRF8, ISG20, ISL1, ISOC1, ITGA8, ITGAE, ITGB8, ITIH5, ITM2C, ITPR1, ITPRID2, JCHAIN, JDP2, JMJD8, JUN, JUND, JUP, KANK1, KAT6B, KAZN, KCNS3, KCTD3, KHDRBS3, KIAA0040, KITLG, KLF9, KRABD5, LACTB2, LAMA2, LAMA4, LAMB1, LAMC1, LAMC3, LAMP1, LAPTM4B, LCP2, LDLRAD4, LGR4, LIFR, LIPF, LMOD1, LOXL2, LPCAT3, LRP11, LRRK1, LSM6, LSP1, LTBP4, LUM, LYPD3, LYST, MACC1, MAF, MAMDC2, MAML2, MAN1C1, MAP3K12, MAP3K20, MAP9, MAPK10, MAT2A, MATN2, MCC, MCTP1, MCTP2, MDFIC, ME1, METRN, MFAP4, MLLT10, MMD, MMP19, MOCS2, MPHOSPH6, MRPL38, MRPS24, MRPS26, MRPS28, MT-ATP8, MT-CYB, MT-ND1, MT-ND3, MT-ND4L, MT-ND5, MT-ND6, MTARC2, MUC12, MUC5AC, MUSK, MXD4, MYCBP, MYO6, NAALADL2, NAPRT, NBPF12, NBPF26, NBPF3, NCAM1, NCK2, NCKAP5, NCSTN, NDNF, NDUFAF3, NDUFAF4, NDUFS2, NEGR1, NEO1, NFASC, NFE2L2, NFIA, NHERF2, NID1, NKX2-3, NLGN4X, NME2, NME3, NOVA1, NPTN, NR1H3, NR2F1, NR3C1, NR4A2, NRBP2, NRG1, NSG1, NTF3, NTHL1, NTN4, NUDT4, OSBPL10, OTULINL, OVCA2, P2RY14, PAMR1, PAPPA, PARM1, PCDH18, PCDH19, PCMTD1, PCTP, PDCD7, PDE1C, PDE3B, PDE4B, PDE4DIP, PDE5A, PDE7B, PDE8A, PDGFD, PDK4, PDLIM1, PDPN, PDZRN3, PEAK1, PFKL, PGA3, PGC, PGRMC1, PHACTR2, PHACTR3, PHF11, PHLDA1, PHLDB3, PID1, PIEZO2, PIGX, PIH1D1, PITX1, PLA2G4A, PLAC9, PLAT, PLAU, PLBD1, PLEKHA5, PLEKHA6, PLEKHH2, PLPP1, PLPP3, PLSCR3, PLTP, PMM1, PMP22, POLA2, POMZP3, POSTN, PPA1, PPARG, PPP1R10, PPP1R14A, PPP2R2D, PRCD, PRDM1, PREX2, PRKAR2B, PRKDC, PRKG1, PRNP, PROCR, PROM1, PROS1, PRR16, PRR5, PRSS12, PRTFDC1, PSD3, PSMA6, PSMB10, PSME1, PTCH1, PTGDR2, PTGER2, PTGER4, PTGS1, PTN, PTPN11, PTPRK, PTPRN2, PXK, PYCARD, QSOX1, RAB11B, RAB13, RAP2A, RARRES2, RASL11A, RBL2, RBM12B, RBM4, RBP1, RBP5, RBPMS, RCAN2, RCN2, RCSD1, RDH10, RELL1, REV3L, RFTN1, RGS10, RGS11, RGS9, RHOB, RHOBTB3, RIOX2, RIPK1, RIPOR3, RNASE4, RNASEK, RND3, RNF112, RNF20, RNF214, RNF38, ROBO1, ROBO2, RORB, RPL17, RPL30, RPP21, RPS12, RPS6KA2, RPS7, RRAS, RWDD3, RXRA, S100A13, SALL1, SAMD11, SAMHD1, SARNP, SBF2, SCARA5, SCARB2, SCD5, SCT, SCUBE1, SDC3, SDHD, SDK2, SELENBP1, SELENOO, SELENOP, SELENOW, SEMA3D, SEMA3E, SEMA4D, SEMA6D, SERPINB6, SGCE, SHPRH, SKP1, SLC23A2, SLC24A3, SLC2A8, SLC38A2, SLC66A3, SLC8A1, SLC9A9, SLCO2B1, SLFN12, SLITRK6, SMAD1, SMAD9, SMCHD1, SMIM3, SMIM7, SMPDL3A, SOD3, SPARCL1, SPATA6, SPON1, SPON2, SPRY1, SPRY2, SPRY4, SPTBN1, SPTLC1, SPTSSA, SQOR, SRBD1, SRPX2, SSBP2, SSBP3, SSBP4, ST8SIA1, ST8SIA4, STAMBP, STAMBPL1, STK24, STK39, STMN2, STOM, STOX2, STS, STX17, SUCLG2, SVEP1, SYNGR2, TAC3, TAF9B, TANC1, TBXAS1, TCEAL7, TCF21, TCIM, TEN1, TFF1, TFPI, TFPI2, TGFB2, TGFBR2, THBD, THOC5, THRB, TLE4, TLN2, TM4SF1, TM9SF1, TMBIM4, TMEM100, TMEM107, TMEM150C, TMEM161A, TMEM176A, TMEM176B, TMEM218, TMEM35B, TMEM47, TMEM64, TMOD3, TMSB4X, TMTC1, TMTC2, TMX3, TNFRSF10D, TNFRSF14, TNFRSF1B, TNFRSF21, TNIK, TNS2, TNXB, TOMM5, TOP1, TOX, TOX2, TP53I11, TPT1, TRAPPC5, TRERF1, TRIL, TRIQK, TRPA1, TRPC4, TRPV2, TSC22D1, TSC22D3, TSPAN12, TSPAN2, TSPAN31, TSPAN33, TUSC3, TXNDC12, TXNIP, UBE2E3, UBE2V1, UNC5C, USP46, USPL1, VAT1L, VCAM1, VEZF1, VIPR2, VWA1, WARS1, WASHC1, WASHC2A, WBP1, WFDC1, WFS1, WLS, WNT2B, WNT4, WWP1, ZBTB16, ZEB2, ZFP36, ZFP36L2, ZFPM1, ZNF106, ZNF254, ZNF385A, ZNF608, ZNF721, ZNG1E, ZP1, ZSWIM7
